Paper: PMC8651821
Source: Rummagene, which extracts columns of genes from supplementary tables. Genes are given as human symbols even where the study used another organism, and not in the table's order.

Column: 41419_2021_4429_MOESM1_ESM.docx-0-Gene_name
Caption: investigated in a clinical trial that had not been studied in HGSOC (Supplementary Table **S1**)  Supplementary materials
Genes (22): BUB1, BUB1B, CCNA2, CCNB1, CCNE1, CCNE2, CDC20, CDC45, CDC6, CDC7, CDK1, CDKN2A, CHEK1, E2F1, ESPL1, MCM2, MCM4, MCM6, ORC6, PTTG1, SFN, TTK
